Source: Rummagene, which extracts columns of genes from supplementary tables. Genes are given as human symbols even where the study used another organism, and not in the table's order.

Genes (18): NLGN3, CHD8, DYRK1A, SYNGAP1, FOXP2, GRIN2B, SHANK3, NLGN1, FMR1, SCN2A, MET, RELN, CNTNAP2, MECP2, TSHZ3, PTEN, FOXP1, KMT2A
Column: v1.xml-Table_1-Gene

Paper: PMC7242149
